Paper: PMC3534106
Gene lists read by software from the paper's tables and supplementary files (Rummagene). Names were converted to human gene symbols, whatever the organism studied; row order is not kept.

Column: pone.0051116.pdf-0-Symbol
Genes (18): UBA1, NEDD8, ARIH1, UBA6, UBE2D3, SAE1, UBE2C, UBE2D1, PEDS1, UBE2D2, UBE2B, ATG7, NAE1, CDC34, UBE2A, UBA5, UBA2, UBA3

Column: pone.0051116.pdf-1-Symbol
Genes (20): UBE2G2, UBE2E1, UBE2K, UBE2N, UBE2G1, UBE4B, UBE2M, UBE2E2, UBE2S, UBE2Z, UBE2R2, UBE2H, UBE2E3, UBE2Q1, UBE2T, UBE2W, UBE2L3, UBE2I, UBE2J1, UBE2J2

Column: pone.0051116.pdf-2-Symbol
Genes (23): HECW2, FBXW10, CUL2, CUL4B, CUL4A, CUL5, MDM2, ANAPC11, CUL7, FBXW9, FBXO4, CUL3, CUL9, ANAPC2, MARCHF5, FBXO31, HECW1, CUL1, HUWE1, HERC5, DZIP3, BTRC, FBXO3

Column: pone.0051116.pdf-3-Symbol
Genes (17): UBR2, SMURF2, WWP1, UBR1, PRKN, STUB1, SKP2, MUL1, RNF123, COP1, SKP1, SMURF1, RNF148, MIB1, SYVN1, VHL, NEDD8
